Paper: PMC10838899
Source: Rummagene, which extracts columns of genes from supplementary tables. Genes are given as human symbols even where the study used another organism, and not in the table's order.

Column: mmc1.docx-2-Gene
Genes (9): CHD7 COL17A1 COL7A1 DNAH9 DSG3 FLG PDGFRA SELP TSC2
